Source: Rummagene, which extracts columns of genes from supplementary tables. Genes are given as human symbols even where the study used another organism, and not in the table's order.

Genes (9): CFL1, LAD1, FLNB, ACTB, ZYX, EZR, EPPK1, RUVBL1, DAZAP1
Column: cells-09-02563.nxml--Gene_Name
Caption: analyses identified a number of proteins that either directly or indirectly interact with FLNA (**Table 1**)  FLNA-binding proteins identified by immunoprecipitation using FLNA-specific antibodies and mass spectrometric analysisFLNBACTBEPPK1RUVBL1EZRZYXLAD1DAZAP1CFL1

Paper: PMC7761120
